Paper: PMC3199751
Gene lists read by software from the paper's tables and supplementary files (Rummagene). Names were converted to human gene symbols, whatever the organism studied; row order is not kept.

Column: 1423-0127-18-51.nxml--Enzyme
Caption: The GSTM**1**  The description of SNPs of arsenic-metabolized enzyme and the primers used for realtime PCRGSTM1GSTT1GSTP1GSTO1GSTO2
Genes (5): GSTP1, GSTT1, GSTO2, GSTM1, GSTO1
